Paper: PMC9529402
Source: Rummagene, which extracts columns of genes from supplementary tables. Genes are given as human symbols even where the study used another organism, and not in the table's order.

Column: 3102743.f1.doc-0-BAK1
Caption: Appendix 1-52 pyroptosis-related genes. Appendix 2-DEGs linked to PRGs. Appendix 3-hub genes analysis. Appendix 4-The gene expression profile and clinical characteristics. Appendix 5-4 risk PRGs. Appendix 6-Table 6. Clinical features for the TCGA cohort. Appendix 7-GO and KEGG enrichment analysis. Appendix 8-gene set enrichment analyses (GSEA)  Click here for additional data file
Genes (10): BAX CASP1 CASP3 CASP4 CASP5 CHMP2A CHMP2B CHMP3 CHMP4A TNF

Column: 3102743.f1.doc-0-CHMP4B
Genes (10): CHMP4C CHMP6 CHMP7 CYCS ELANE GSDMD GSDME GZMA GZMB HMGB1

Column: 3102743.f1.doc-0-IL18
Genes (9): AIM2 CASP6 CASP8 IL1A IL1B IRF1 IRF2 TP53 TP63

Column: 3102743.f1.doc-0-CASP9
Genes (9): GPX4 GSDMA GSDMB GSDMC IL6 NLRC4 NLRP1 NLRP2 NLRP3

Column: 3102743.f1.doc-0-NLRP6
Genes (9): NLRP7 NOD1 NOD2 PJVK PLCG1 PRKACA PYCARD SCAF11 TIRAP

Column: 3102743.f1.doc-1-gene; 3102743.f1.doc-2-name
Genes (29): AIM2 BAX CASP3 CASP5 CASP6 CASP8 CASP9 CHMP2B CHMP4A CHMP4C CHMP6 CHMP7 CYCS ELANE GSDMB GSDMC GSDMD GZMB HMGB1 IL18 IL1A NLRC4 NOD1 PLCG1 PRKACA PYCARD SCAF11 TNF TP53

Column: 3102743.f1.doc-3-gene
Genes (297): ACAN ACKR3 ADAM12 ADAMTS1 ADAMTS4 ADAMTS5 ADAMTS9 ADGRE2 ADGRF5 ADGRG3 ADH1A ADH1C ADM AKAP12 AKR7A3 ALDH1A1 ALDH3A1 ALOX5AP ALPL ANGPTL4 AOX1 APLN APOBEC3A AQP9 AREG ATF3 AVPR1A BCAT1 BCL2A1 BDKRB1 BTNL8 C11orf96 C3AR1 C5AR1 CALB2 CASS4 CAV1 CCDC190 CCL11 CCL13 CCL18 CCL2 CCL26 CCL3 CCL3L1 CCL4 CCL4L2 CCL7 CCL8 CCN1 CCN2 CCN4 CD163 CD274 CD300C CD300E CD36 CD80 CD93 CDH13 CEMIP CFAP73 CH25H CHI3L1 CHI3L2 CHST1 CHSY3 CLC CLEC12A CLEC4A CLEC4E CLEC5A CLMP CMTM2 COL11A2 COL12A1 COL15A1 COL3A1 COL4A1 COL5A2 COL5A3 COL7A1 COL9A1 CSF2 CSF3 CSF3R CTSK CTSL CXCL1 CXCL2 CXCL3 CXCL6 CXCL8 CXCR1 CXCR2 CYP26B1 CYP2B6 CYP2C9 CYP4F12 CYTL1 DUSP1 DUSP5 EGFL6 EGFLAM EGR3 EN2 ENHO ENTPD2 EPB41L3 EREG ERFE ESM1 EXOC3L4 F13A1 FAP FCGR2A FCGR3B FCN1 FFAR2 FGF7 FHL5 FN1 FNDC1 FOLH1 FOS FOSB FOSL1 FOXQ1 FPR1 FPR2 FST G0S2 GALNT15 GAS1 GDPD2 GEM GFPT2 GPR176 GPR4 GPR84 GPX3 GRAMD1B GSTA1 HAS1 HAS2 HBA1 HBA2 HBB HCAR2 HILPDA HR HSD11B1 HSPA6 IBSP IER3 IGFBP2 IL11 IL13RA2 IL17REL IL1A IL1B IL24 IL6 INHBA IZUMO4 JCAD KCNE4 KCNJ15 KCNJ2 KIAA1549L KLHDC7A LAMC3 LGALS2 LIF LILRA5 LILRA6 LILRB2 LILRB3 LOX LOXL2 LYVE1 MAP1LC3B2 MARCO MCEMP1 MEDAG MMP1 MMP10 MMP12 MMP13 MMP19 MMP2 MMP3 MMP9 MNDA MOGAT2 MPO MRC1 MS4A4A NAMPT NCF2 NFIL3 NID2 NKX6-3 NLRP3 NNMT NPTX2 NR4A1 NR4A2 NR4A3 OLR1 OSM OXER1 P4HA3 PALM3 PAPPA PBLD PCDH17 PDE10A PDE4B PDGFRL PDPN PDZK1 PGAP3 PI15 PILRA PLA2G10 PLA2G1B PLAU PLAUR PLEK PLIN2 POSTN PROK2 PRR16 PRRX1 PTGFR PTGS2 PTHLH PTX3 PXDN RAB39A RASAL1 RASD1 RCAN1 RETN RGS16 RGS2 S100A12 S100A3 SACK1E SCGN SELE SERPINB2 SERPINB4 SERPINE1 SFRP5 SIRPB2 SLC11A1 SLC2A3 SLC38A5 SLC39A8 SMIM32 SMPD3 SNAI1 SNAI2 SOCS3 SOD2 SPACA4 SPIB SPOCK1 SPP1 SRGN STC1 STC2 STEAP4 STXBP1 SULF1 TENM3 TFPI2 THBS1 TLR2 TLR4 TLR8 TMEM158 TNC TNF TNFAIP6 TREM1 TRIM31 TRPC6 TUSC3 TWIST1 TWIST2 VSIG4 WNT2 WNT5A ZFP36

Column: 3102743.f1.doc-5-gene
Genes (69): AEBP1 ANGPTL2 APOD BGN C1S CHRDL2 CNN1 COL10A1 COL14A1 COL1A1 COL1A2 COL3A1 COL5A1 COL6A2 COL6A3 COL8A1 CPE CRISPLD2 CRYAB CTHRC1 CYP1B1 DCN DES DPYSL3 DUSP1 EFEMP1 FAP FBLN1 FBLN2 FNDC1 FOSB GAS1 GREM1 HSPB6 IGFBP4 IL6 LOX LRRC32 LUM MFAP4 MFAP5 MGP MMP2 MYH11 MYL9 NNMT PDLIM3 PODN POSTN PTGIS SERPINE1 SERPINF1 SFRP1 SFRP2 SFRP4 SPARC SPARCL1 SPOCK1 SPON1 SRPX SULF1 TAGLN THBS1 THBS2 THBS4 TIMP2 TIMP3 TNC VCAN
